Paper: PMC10195834
Gene lists read by software from the paper's tables and supplementary files (Rummagene). Names were converted to human gene symbols, whatever the organism studied; row order is not kept.

Column: 41419_2023_5823_MOESM1_ESM.docx-0-Unnamed_0
Caption: enhanced metastasis-to-CTC and CTC-to-primary DEGs to find a group of continuously upregulated genes (Table **S1**)  supplementary table 1
Genes (30): ST14 OFD1 CCL3 S100A4 DCP1A S100A10 S100A11 CRIP1 FSTL1 TPM2 MIF NFKBIA SAT1 ARPC5L IKBKG VAMP8 RAC1 LCN2 SERPINF1 TMSB10 IGFBP7 MUC1 CSRP1 RAB13 COL4A2 SERPINH1 GDF15 SOX4 RSPO1 IFITM3
